Paper: PMC5740601
Source: Rummagene, which extracts columns of genes from supplementary tables. Genes are given as human symbols even where the study used another organism, and not in the table's order.

Column: etm-14-06-5924.nxml--Genes
Caption: SuperMix (Invitrogen; Thermo Fisher Scientific, Inc.) following the manufacturer's protocol with the corresponding primers (**Table I**)  Primers for reverse transcription-quantitative polymerase chain reactionHBxIFNAR1IFNAR2ISGF3PKRRNaseLGAPDH
Genes (5): EIF2AK2, GAPDH, IFNAR1, IFNAR2, IRF9
